Paper: PMC6072297
Gene lists read by software from the paper's tables and supplementary files (Rummagene). Names were converted to human gene symbols, whatever the organism studied; row order is not kept.

Column: or-40-02-0693.nxml--A_Transcription-related_gene_expression
Caption: which is a crypt-like differentiation marker, was not upregulated in EC− cells (Fig. 4B, **Table III**)  The relative ratio of mRNA expression of stemness and EMT-related genes between EC+ and EC− cells (EC+/EC−)POU5F1NANOGSOX2SOX6KLF4BMP7CDX2B, EMT-related gene expressionCDH1CDH2SNAI1SNAI2TWIST1
Genes (12): BMP7 CDH1 CDH2 CDX2 KLF4 NANOG POU5F1 SNAI1 SNAI2 SOX2 SOX6 TWIST1
